Paper: PMC8559963
Source: Rummagene, which extracts columns of genes from supplementary tables. Genes are given as human symbols even where the study used another organism, and not in the table's order.

Column: pbio.3001124.s009.xlsx-NACHT-ID
Caption: **S2 Table**  Description of animal, bacterial, and archaeal NB-ARC domain containing proteins.(XLSX)  Click here for additional data file
Genes (22): NOD1, NLRP8, NLRC3, NLRP7, NLRP3, NLRP9, CIITA, NLRP6, NLRP14, NLRP2, NLRP5, NLRP11, NLRP4, NLRC5, NLRX1, NLRC4, NLRP12, NLRP1, NLRP13, NLRP10, NAIP, NOD2

Column: pbio.3001124.s009.xlsx-NACHT-Locus
Caption: **S2 Table**  Description of animal, bacterial, and archaeal NB-ARC domain containing proteins.(XLSX)  Click here for additional data file
Genes (23): NLRC3, NLRP14, NLRC4, NOD1, NAIP, NLRP11, NLRP2, NLRP9, NLRX1, NLRP13, NLRC5, NLRP4, NLRP1, CIITA, NOD2, NLRP5, NLRP12, NLRP10, TEP1, NLRP6, NLRP7, NLRP3, NLRP8
